Paper: PMC9938890
Gene lists read by software from the paper's tables and supplementary files (Rummagene). Names were converted to human gene symbols, whatever the organism studied; row order is not kept.

Column: 41598_2023_30038_MOESM2_ESM.xlsx-NeuroMMSig_Subgraphs-gene; 41598_2023_30038_MOESM2_ESM.xlsx-Kegg_Pathways-gene
Caption: in the first 9 months after treatment initiation (i.e. 9–18 months post-baseline, Fig. 3, Fig.**S1**)  Supplementary Information 2
Genes (28): APOE, BCL2L1, CACNB2, CASP8, COX4I2, CPLX1, CRHR1, DNM1L, DYRK1A, FDFT1, FGF20, FYN, GAK, GBA1, GDF5, GFPT2, GPNMB, GPX1, HLA-DQA1, LRRK2, MAPT, PRKAR2A, PRKN, SLC41A1, SNCA, STX1B, TOMM40, VEGFA
